Paper: PMC5605092
Source: Rummagene, which extracts columns of genes from supplementary tables. Genes are given as human symbols even where the study used another organism, and not in the table's order.

Column: ppat.1006577.s008.xlsx-Table_S2-Table_S2_Secretome_of_Mtb-infected_THP-1_monocultures_and_co-cultures_with_PBECs
Caption: detected 654 proteins at significantly different levels in co-culture compared to infected THP-1 monocultures (**S2 Table**)  Secretome of Mtb-infected THP-1 monocultures and co-cultures with PBECs.Significantly differentially secreted proteins identified in cell-free culture supernatants of Mtb-infected THP-1 cells co-cultured with PBECs compared to infected THP-1 monoculture at a q-value < 5% (determined by SAM).(XLSX)  Click here for additional data file
Genes (635): RCN1, GLRX3, CXCL10, EPRS1, HSPA13, GSTP1, NLN, CHMP5, COPS3, IMPDH2, SHMT2, TBC1D10B, EIF4H, RPL26L1, IARS1, ATP6V1H, SNRPD2, NSFL1C, EIF2S1, OPTN, ACO2, TXLNA, DUSP3, PPP6R1, ACO1, RPS10, EIF2B4, NPC2, SF3B1, DCTN2, HMGB3, PRKCSH, GNAI3, RTCB, MACF1, FUBP1, EMILIN2, EIF2B1, QSOX1, FARSA, EIF1AX, LAIR1, PTPN7, TOP1, EIF3I, HMGA1, UGGT1, NUP93, IGF2BP2, UQCRH, BAG3, NENF, EIF2AK2, RACK1, GAPVD1, MAP1S, PDS5B, CNN3, DBN1, DDX21, PFKL, RPL10, MCM3, PRDX3, CS, ASNS, CHD4, PA2G4, SPTBN1, TMPO, PTBP1, POFUT1, AP2A2, SMS, CANX, MYG1, RPL3, CD2AP, CLNS1A, WDR77, SDC4, CCT3, PDIA3, RPL7A, RDX, PHGDH, ITGB1, IL18, RPS18, MCM6, DHX38, RPL23A, CPE, LARS1, RRM1, GSTM3, PRDX5, SUPT6H, ATG7, TXNRD1, HSPA8, PKM, YWHAG, PCYT2, SEC24D, STK10, WDR82, RPL15, ABCE1, DHX15, CD14, PRRC2A, VCAN, U2AF2, SNRPD1, PPP1R12A, EWSR1, PPME1, NUCB1, AOC1, VPS4B, HLA-B, S100A11, RPL22, ST14, ARCN1, SQSTM1, IL1RN, SF3A1, RPS2, HNRNPUL2, HINT1, RBM10, NAP1L4, IGF2R, HNRNPH1, PHF6, HK1, BZW2, PVR, TUBA4A, CAPZA2, SCAF11, LSM4, LMNA, HSPA9, SNRNP70, PLCG2, C3, SF3A3, USP39, RPL4, WDR12, COASY, SRSF10, GSTO1, SPTAN1, P4HB, NSF, H1-4, MVP, NONO, ATP6AP2, DDX46, SUPT16H, KHDRBS1, SRPRA, SASH3, NPM1, PARP1, SMARCC2, SAMSN1, CAPZA1, NEK9, IL4I1, SRSF9, COPE, TRIM25, CLTB, PDAP1, UBR4, FEN1, LMNB1, DHX9, PSIP1, RPS8, PSMB5, SNX6, PUF60, ARFGEF1, TCEA1, MICALL1, PDLIM4, MANF, NUCKS1, PGD, GRK2, BLVRB, ECM1, CPNE1, ECH1, SMAP2, PKN1, ERP44, BUB3, PPP4R3A, CORO7, MYDGF, IGFBP7, GPI, ATIC, HNRNPM, LGALS9, CDK1, TRIM28, MCM4, CBR1, INPP5D, PRPS2, PPP1CC, KHSRP, CARS1, ERAP1, AGRN, SEMA4A, COPS7B, POLD3, STAG2, SYK, STIM1, TBCD, USP10, NUMA1, PPT1, GATAD2A, HLA-C, SLTM, GMIP, SF3A2, NAGA, TES, APRT, CRK, GTF2B, VIM, RPL10A, ZC3HAV1, THRAP3, DAG1, PSMC1, ZC3H11A, VARS1, ADAMDEC1, SNAP29, CTNNA1, ARIH2, LARP1, CTSC, FDFT1, APP, RPL27, RPL5, BCLAF1, AK1, VLDLR, DCTN1, CRYZ, HEXB, RPS3A, FAH, LSM1, STAT1, RNF114, LMNB2, CALU, PSAT1, H1-5, RPL17, SF3B2, PDCD5, HNRNPH2, SERPINH1, S100A6, ZFR, GLUD1, SRA1, RBBP4, NIBAN2, SH3BP1, TIMP1, UBA6, RPL35, TTLL12, COA6, COPS8, MNDA, PGM1, HSPA1A, ULBP2, PPIB, CCL2, CCN2, CTSZ, NAMPT, NDRG1, SLK, LIMA1, RUVBL2, TPM4, KTN1, GAS6, ACTR1A, EEA1, TTC1, DDX17, NMI, RPL11, PSMD8, CIAO1, HNRNPUL1, RPS28, PTK2B, KPNA3, G6PD, NAA50, RPL19, SART1, NIBAN1, HNRNPA3, RPS27, DDAH1, BRD4, EIF3K, NUDT5, GRPEL1, NCBP1, MARCKS, SCRN1, CD44, CHID1, PBDC1, RPS16, PPCS, SNW1, AIFM1, VCL, PRPF19, TRIP10, MACROH2A1, CCAR1, COTL1, SSRP1, RPS13, RPS7, ZC3H18, SARNP, DCK, PRCP, SNX1, HP1BP3, AIMP2, CAT, SF3B3, CAPN1, PTPRF, PSMC2, PSMC4, COPA, SEPTIN9, SCP2, DEF6, QPRT, FARSB, SH3BGRL, ADAM9, FUBP3, CNOT12, PDLIM1, PSMC6, TUBB4B, RPS11, ILK, TLN1, CBX5, LDLR, GFUS, PTPRK, SNRPA1, RAB6A, CLIC1, PFAS, ATP6V1A, MMP14, PXN, RPL8, PSMD2, CXCL8, COPB2, IDH1, PDLIM5, VASP, FASN, EIPR1, CDC73, GMPS, TXNDC5, SPART, CCL3L1, DSTN, PLPBP, SNRPC, RPSA, RPS14, SRRT, AGO2, RBM25, EIF3L, RPS6, MTHFD1, MMP2, ACLY, RPL6, ROCK2, TPR, TUBB, APLP2, DNAJC7, ARHGEF2, WDR26, PREX1, H4C1, UBE2L6, ANP32E, RPA1, USP14, RUVBL1, HNRNPA0, RMDN1, THUMPD1, TRA2B, PLEC, LRRC59, RPS5, ARHGEF1, HNRNPU, GAA, MKI67, FAM120A, UBAP2L, MX1, SART3, CLINT1, ABCF1, GIT2, RSL1D1, SRP14, PDIA4, IQGAP1, SNRPA, ELANE, EZR, VAV1, CSK, SMC1A, EIF2B3, CAST, NHERF1, NOP56, HTATSF1, DDB1, CSTB, EFTUD2, PPP2R5D, MATR3, RARS1, BYSL, SRRM2, SERPINF1, SDF4, GPX4, HSPA4L, CTSA, GNAI2, XPO7, ANXA1, BCAT1, CLIP1, RABL6, IGFBP2, PDS5A, SRSF2, CAND1, ZC3H15, METAP2, GFPT1, RPL7, PLD3, PSMD7, DKC1, TPD52L2, MCM5, EDF1, DPP7, ATXN2L, APOE, SF3B5, SERPINB1, MCM7, DNMT1, ARPC2, PPP1R9B, XRCC5, CLIC4, PDIA6, PRRC2C, CAD, VTA1, TIMP2, ARHGDIB, CSRP1, CMPK2, PIN4, HSPD1, BSG, AP3D1, FLYWCH2, COL6A1, SNX5, PRKDC, PLOD3, BABAM2, ARPC1A, COPB1, UBA7, PABPC4, BZW1, IDI1, PDLIM2, PTX3, ARPC3, DIS3, RPL9, SAMHD1, OGA, HLA-A, LAP3, AAMP, SRP68, DPYSL2, S100P, SMC3, EXOSC2, HSPE1, PSMC3, FLNB, SH3GL1, MEF2D, PDCD6IP, BOP1, SRP72, IPO5, TPM1, MMP1, RBBP7, CLTA, AHNAK, SNRPB2, SRGN, KIF5B, NUP37, XRN2, DARS1, CNDP2, CTSH, ADAM10, XRCC6, COPG1, CDC5L, SRM, TMSB10, RPS4X, RAB3GAP1, PSAP, ELF1, GPX1, TUBB6, DDX3X, CHMP4B, LAMTOR5, TPD52, EIF3B, RPL23, RPS3, RPS15, HDAC2, UBE2G2, RRBP1, CXCL1, VAT1, IGFBP4, RPL13, RPS9, NID1, NXN, HNRNPH3, PGK1, SNX2, DNAJB11, NT5C2, GBA1, IL1B, RAB7A, CCT2, DIDO1, ARL6IP4, DDX5, TIMM13, SEPHS1, SRRM1, PYM1, PM20D2, POLDIP3, GLB1, ACAT1, GRN, CD109, GM2A, PRPF4, PLCB3, CALR, RPL12, ATP6AP1, ACTR1B, SERBP1, RPL21

Column: ppat.1006577.s007.xlsx-Table_S1-Table_S1_Differentially_expressed_genes_in_PBECs_exposed_to_Mtb-infected_THP-1_cells_in_transwell_co-culture
Caption: (q-value<5%). Seventy of these were at least 1.5 fold differentially expressed (Fig 2B, see **S1 Table**)  Differentially expressed genes in PBECs exposed to Mtb-infected THP-1 cells in transwell co-culture.Significantly differentially expressed genes at a q-value < 5% were determined by Significance Analysis of Microarrays.(XLSX)  Click here for additional data file
Genes (348): BMAL2, SPRR2D, LCMT1, MMP13, APOBEC3B, TTC9, ANKRD22, CDSN, HLA-E, UBTD2, ARHGAP31, CFB, HEPHL1, ADAM8, MMP12, PML, CRCT1, NFKBIZ, PPIF, DCUN1D3, SCG5, SOD2, PPP2R2C, PTAFR, IFNGR1, SLC5A1, ALDH1A3, WWC1, IL1R2, TMPRSS11E, STING1, RAB31, CXCL11, TMC5, OR6M1, ITGA2, RHCG, ITPKC, GSDMA, SEMA7A, DTX3L, NAGK, DEFB4B, SLC26A9, TLR2, EDN1, BPGM, C3, ISG15, IL6, NT5C3A, IFITM1, IL23A, DDX60, NMI, VNN1, SP100, STAT2, MMP10, SPRR2E, TGM1, CASP4, RIGI, KCNK1, CYP27B1, QPCT, NFKBIA, DEFB103A, ZC3H12C, DSCAM, UGCG, LAP3, SGK1, TAP1, CMPK2, OAS2, N4BP1, HERC6, PLOD2, TRIM25, UBE2L6, RASSF10, TDRD7, TMEM140, CD68, SAMHD1, AMPD3, PNP, USP18, BIRC3, GBP5, SLC25A28, IFI44L, POLB, CXCL1, ANTXR2, PLAUR, LCE3C, IL36G, S100A7A, PHF11, STC1, SLC18B1, PRSS22, NIPAL4, CXCL8, OR56B1, CLDN7, PI3, SNX9, CNFN, CCL20, IFI16, IFIT3, ICAM1, IRF1, GJB4, SDC4, ZC3H12A, WFDC12, MMP9, IL1RN, G0S2, PLEK2, S100A8, EIF2AK2, TMPRSS11D, SDR16C5, PTPRK, UNC93B1, IL7R, NT5E, MMP1, SAMD9, CSF2, BST2, ZC3HAV1, ABCA12, SPRR2B, RAC2, IRAK2, BCL3, FERMT1, HLA-G, XAF1, ZNFX1, PTPN12, LCN2, REP15, BID, RIPK3, CAB39, TNIP1, FUT2, CYB5R2, IFNA2, HLA-A, IL33R, TINF2, HBEGF, IL36B, PHLDA1, SDCBP2, EHD4, MX1, IL1B, ADGRE2, SPRR2F, BTG1, SAMD9L, SOX9, SERPINB4, MACF1, YOD1, IFIT1B, EMP1, IRF2, SPRR2G, HSD17B2, TMEM171, TNFAIP3, RNASE7, DHRS9, ADGRF1, IL24, GRK5, RASGEF1B, NFKB2, CDCP1, PLAT, MYO1E, RTP4, OAS1, MXD1, IL36RN, TAP2, PDZK1IP1, BCL2A1, RNF19B, FAXDC2, AKAP12, IFI35, KDM7A, TRIM21, TNFRSF10A, TMEM62, C1orf74, SAT1, MMP3, KYNU, LCE3E, IDH3A, SERPINB10, HERC5, RPS6KA5, MUC21, SLC6A14, BMP2, APOL6, LY6E, CARHSP1, WFDC5, MLKL, MAOA, HCAR3, IFI27, CD274, IFIT1, HS3ST1, ZPLD1, SLFN5, ACP7, SERPINA3, S100A9, ADAM28, DNAJB6, PLSCR1, SQOR, CXCL10, PDZD2, PLAU, IFIH1, TRIB1, ITGA5, S100A12, DAB2, ALOX12B, IFI6, PARP9, TRANK1, CXCL16, S100A7, DDX60L, VPS37B, OASL, SLC44A4, CASP10, SLC9A7, INHBA, HCAR2, GBP1, STEAP4, PARP12, SAA4, PGLYRP4, UPP1, SH3KBP1, VEGFC, SPRR4, IRF7, OSMR, CEACAM1, MYD88, SP110, HSD11B1, PARP14, PLA2G4E, EPHA2, ST3GAL1, SPRR2A, GK, KLK6, SERPINB1, IL36A, IFI44, IRF9, SLC11A2, GCH1, TGFA, IFNGR2, NPC1, PNPT1, SAA2, ATP1B1, OAS3, DEFB4A, TGM2, LYN, SLC46A3, ELK3, ENKUR, GBP4, SERPINB3, CTSS, STAT1, SGPP2, SLC43A3, RSAD2, IFIT2, CXCL2, MX2, GLRX, DAPP1, HLA-B, EFNA1, NFE2L3, ACE2, TRIM14, LCE3D, ALAS1, NEDD4L, LAMC2, IL1A, PRDM1, SUSD6, FEZ1, EPSTI1, SAA1, HLA-C, ADAM19, NAV3, PMAIP1, RND1, SERPINB9, SLC28A3, ANO1, TM4SF1, XDH, SHFL, JUNB, TMPRSS11F, LCE3A, KPNA7, LAMP3, APOBEC3A, HELZ2, IFIT5, FUT8
